Source: Rummagene, which extracts columns of genes from supplementary tables. Genes are given as human symbols even where the study used another organism, and not in the table's order.

Genes (7): F7, F8, F9, F5, F2, F3, ATP5PF
Column: BMRI2025-6622146.nxml-Table_3-Formulations

Paper: PMC12310316
